Paper: PMC11213311
Source: Rummagene, which extracts columns of genes from supplementary tables. Genes are given as human symbols even where the study used another organism, and not in the table's order.

Column: ppat.1011970.s006.xlsx-Sheet1-Table_S3_PAR-CLIP_Sites_with_Matches_to_miR-142
Genes (400): ACBD3 TTL PRELID1 SMAD4 CCNT2 ARL5B ZBTB7A IPMK CDK4 BTAF1 CLCN5 SPRING1 TMEM59 RPS20 DNAJB4 MBTPS2 GNB2 CEP192 ATG16L1 GATC FBXO21 TXLNA TCF20 CFL2 KMT2A NXF1 MORF4L1 BACH1 ZNF451 METTL22 RNF103-CHMP3 BCL2L1 ATXN7L3B TUBGCP4 DYRK2 PSMG2 TMEM245 TRIM14 MTFR1 AKAP13 TIPARP IKZF1 ZNF770 RALGPS2 DCPS TPD52 C11orf58 MORF4L2 TAF3 IGF2BP3 KCTD9 UGCG GAB1 STAU1 ASAH1 RPS15A RAB11FIP1 STN1 EPN1 TGFBR2 PIK3CA PAG1 TSPAN14 SC5D CREBRF FBXL3 SLC23A2 TSPYL1 WDR5B ZNF546 ETNK1 LANCL1 KIAA1191 MXI1 CCNG1 ZNFX1 MYLIP LIN7C SIAH1 PTAR1 TSEN34 USP33 KAT6B ANKRD40 NR2F6 FKTN NR3C1 CEP97 ZFYVE26 LNPEP IVNS1ABP GMPPB SERF1A SASS6 CCDC28B POLR2F EEIG2 RBBP9 SCAMP1 C5orf24 KLHL15 BOD1L1 IPO7 TNKS MBD6 NUP58 CHMP7 MTCL2 HDLBP KATNBL1 RSKR MRFAP1 ERH DCUN1D1 ESRRA KLF6 SLC25A36 AFF1 BCLAF1 RIMOC1 CETN3 PPP4R1 ITPR3 MDM4 MMAA SCD IFNAR2 IL6ST REST GEMIN2 MANBAL TP53INP1 KLHDC10 MAPK1 TWSG1 ERP44 SLC11A2 UBR5 SMARCA2 HIPK1 LRP8 MEX3C SIAH2 KPNA4 LRRC59 BAK1 SLC25A27 TIGAR LRRC8B CD69 KDM5C RRAS2 MZT1 COPG1 TASOR2 LAPTM4A TBC1D20 CLTA PELO DEPDC1 MMACHC DIS3 PPP3R1 MED21 TNFAIP3 HSPA8 USP31 ZEB1 DCAF12 TWF1 BRWD1 ZC3H7A CRK AKIRIN2 LPP MTLN CENPF INO80D CTNND1 TBL1XR1 STS NUFIP2 ARHGAP35 MECP2 FAM222B ANLN SBDS RBM8A ACVR1B ZNF24 RAB12 AKAP11 IFRD2 MGA ASH1L NR1D2 ZCCHC14 FOXO3B BTG2 INPP4A RLIM OSBP BTLA NPAT TMEM192 MMGT1 PBXIP1 SLC16A7 ANKFY1 EPM2AIP1 HSBP1 RGL2 PEBP1 MED12L DHRS7B RRM2B LMBRD2 NDUFA5 MIER1 RRBP1 STIM2 SHCBP1 CASK ACVR2A RRN3 SEL1L3 BBX LCOR PATZ1 PMF1 CEP57L1 GFOD1 HELLS HMGA1 AGPAT5 TAGAP ZNF678 RNH1 TSC22D2 UCK2 KLHL24 SLC33A1 ZBTB11 NCOA2 FBXL20 PSMD12 DYRK1A ZNF224 DUSP2 EIF4A1 TIFA UBXN7 ELOVL6 COPA PSMB5 TSC1 ZNF562 DSTN PIP4K2C DSTYK TMTC3 SUCO NCOA3 DGKH SOD2 TSR1 FLVCR1 MME NR6A1 PAFAH1B2 EI24 MFSD8 GABRA2 PLA2G12A SETD2 AMMECR1 JAK1 DDHD1 TAF13 SELENOT FOXO1 CDC25A FADS1 ZNF449 PPP1R3D MYO1D ADPRHL1 ZNF268 ZKSCAN8 FRS2 SNX3 XIAP PMAIP1 MOB4 GPCPD1 TGIF2 PSMB2 RNF126 KPNA3 RUNDC1 UHMK1 TMEM181 CCNJ GRK4 ZBTB20 KPNA5 KTI12 CREG1 VPS26A HAPSTR1 ZBTB41 PANK3 PHAF1 BMPR1A PGM2 ZFP91 SLC7A11 ARIH1 TMA16 CBY1 PLCB3 CAND1 MON1B DYNLT3 BOD1 PHC3 RPUSD4 DYRK3 MTHFR CLIC4 GPATCH2L ERMP1 KLHL11 PREX1 SORBS1 TUG1 WASL HIF1A HEATR5A LZIC ZMYND8 ZFYVE21 ZNF460 CUX1 ZEB2 OSBPL8 MARK3 GOLGA1 NOL4L RHEB KAT7 ENTR1 NFYC PELI1 DRD1 TNPO1 NFATC2IP ITPKB LYRM2 PCMTD2 YAE1 RP2 PPIG WWP1 ZNF594 PGRMC1 AK3 COPS6 CREB5 MALT1 H4C4 DPH3 TARDBP ADO RPS6KA4 PTPN23 TNFRSF1A CPEB4 ASPH KBTBD6 DCBLD2 HECTD1 PATL1 UBN2 RASSF3 CDKL5 SLC35F5 OTUD4 LRRC32 ELK4 CRIPT B2M NCK2 WNT2B EIF5AL1 CXADR YIPF4 NEU3 ATG9A GNB1
